Paper: PMC9953173
Gene lists read by software from the paper's tables and supplementary files (Rummagene). Names were converted to human gene symbols, whatever the organism studied; row order is not kept.

Column: biomedicines-11-00448.nxml--Gene_Identified
Genes (5): EGLN2, IREB2, HHIP, CYP2A6, HTR4
